Paper: PMC7756488
Gene lists read by software from the paper's tables and supplementary files (Rummagene). Names were converted to human gene symbols, whatever the organism studied; row order is not kept.

Column: mt0c01372.nxml--Unnamed_1
Caption: represented by the transport proteins (e.g., albumins, fetuins, macroglobulins, transferrins, etc.), as shown in **Table 2**  LC-MS/MS Analysis of 5% FBS Feed Solution, Prefiltrate, and Permeate Samplesafamily domainalbuminalpha-2-HS-glycoproteinserotransferrinfetuin-B-type
Genes (8): AHSG, TF, A1BG, A2M, KNG1, AFP, PLG, SERPINA1

Column: mt0c01372.nxml--Unnamed_2
Genes (13): GC, PLG, AMBP, APOH, SERPINA1, A1BG, AHSG, TF, A2M, FETUB, AFP, KNG1, ALB
